Gene lists read by software from the paper's tables and supplementary files (Rummagene). Names were converted to human gene symbols, whatever the organism studied; row order is not kept.

Genes (10): VEGFA, CD163, HGF, CD209, IKZF2, KRT7, HLA-DPB1, TNFSF14, LST1, GATA3
Column: JIR2022-9962397.nxml--Gene_count
Caption: upregulated, and the expression of 14 genes was significantly downregulated (Figures 4(a) and 4(b), **Table 4**  Differences of a gene in patients with different curative effects after neoadjuvant chemotherapy1GATA3KRT7IKZF2VEGFA2MMP2, TWIST1C1QA, C1QBCCL21, CCL18HLA-DPB1CD163CD209HGFLST1TNFSF14

Paper: PMC9338739
